Source: Rummagene, which extracts columns of genes from supplementary tables. Genes are given as human symbols even where the study used another organism, and not in the table's order.

Genes (7): ITGB3, ITGA2, ITGA5, GAPDH, ITGA3, ITGA1, ITGB1
Column: v1.xml-Table_1-Gene

Paper: PMC3781581
